Paper: PMC8434864
Gene lists read by software from the paper's tables and supplementary files (Rummagene). Names were converted to human gene symbols, whatever the organism studied; row order is not kept.

Column: dddt-15-3783.nxml--Gene_Symbol
Caption: more clearly, we showed the picture as p>0.99 (Figure 3C), which were listed in **Table 2**  Information on 43 Hub TargetsPIK3CASTAT3SRCMAPK1MAPK3EGFRFYNMAPK8RELAJUNMAPK14RAC1JAK2VEGFANFKBIAJAK1HSP90AA1EDNRAF2ESR1S1PR1CASRPTPN11EP300NR3C1PRKCDBDKRB2GPR17F2RIL6CDC42TNFRPS6KB1PDGFRBPRKCBPRKCACREBBPAGTR1PTAFRTACR1ITGB1S1PR2CCR5
Genes (43): AGTR1, BDKRB2, CASR, CCR5, CDC42, CREBBP, EDNRA, EGFR, EP300, ESR1, F2, F2R, FYN, GPR17, HSP90AA1, IL6, ITGB1, JAK1, JAK2, JUN, MAPK1, MAPK14, MAPK3, MAPK8, NFKBIA, NR3C1, PDGFRB, PIK3CA, PRKCA, PRKCB, PRKCD, PTAFR, PTPN11, RAC1, RELA, RPS6KB1, S1PR1, S1PR2, SRC, STAT3, TACR1, TNF, VEGFA
